Paper: PMC11604492
Source: Rummagene, which extracts columns of genes from supplementary tables. Genes are given as human symbols even where the study used another organism, and not in the table's order.

Column: mmc1.pdf-0-Neurol; mmc2.pdf-39-Neurol
Genes (6): C3, CCL3, CD4, C2, SLC25A5, C5
